Paper: PMC12065328
Gene lists read by software from the paper's tables and supplementary files (Rummagene). Names were converted to human gene symbols, whatever the organism studied; row order is not kept.

Column: 12967_2025_6505_MOESM1_ESM.pdf-0-gene
Genes (43): ANKRD36 ARMC8 BTAF1 CCDC88A CCP110 COPB1 CUL3 DDX18 DHX36 DNM1L EIF3A EIF5B ERBIN FAM91A1 GOLGA4 GOLGB1 HOOK1 IPO7 KRR1 MIER3 MYO6 NAA15 NSRP1 OSBPL8 PAPOLA PNN PRPF40A R3HCC1L RBBP8 RIOK3 RNF19A ROCK2 SCYL2 TAX1BP1 TBC1D15 TMF1 TUT7 UBXN4 USP16 USPL1 WDR19 ZC3H15 ZNF350

Column: 12967_2025_6505_MOESM1_ESM.pdf-1-DIS3
Genes (44): ATF6 BCLAF1 BLTP3B CFH CFLAR CNTRL COPS2 EHF FER FNIP1 FXR1 GALNT1 HIPK3 HSP90AA1 MAPK6 MIOS N4BP2 NFAT5 NOC3L PSMD1 RANBP2 RAPGEF6 RB1CC1 RECQL RPAP3 SBNO1 SLK SLTM SMC5 SRP72 SUPT16H SYNE2 TASOR2 TBK1 TNKS2 TXLNG UGP2 USP8 WBP4 WDR75 ZBTB1 ZFC3H1 ZFYVE16 ZNF654

Column: 12967_2025_6505_MOESM1_ESM.pdf-2-LAMA2
Genes (44): ABCE1 ACSL1 ANGPTL1 ANKRD12 ANKRD36B CCT5 CFHR1 CPD DDX46 DOCK10 DYNC2H1 ECT2 EIF2S2 EPC2 FAM135A FRS2 GEN1 HMGCR HNRNPH3 LTV1 MACC1 MDM2 MRI1 NBEA NUCB2 ODF2L PGM3 PTPN11 RAMP2 RIOK2 RSL1D1 SLC36A4 SLMAP SMCHD1 SPARCL1 SREK1 SYNE1 TBX2 TFEC TMEM109 UBA6 ZBTB11 ZNF644 ZNF799

Column: 12967_2025_6505_MOESM1_ESM.pdf-3-UPF3B
Genes (43): ACSL4 AKAP12 ANKRD36C ATP2B1 DDX3X EXPH5 FAM171B FAT1 FXYD1 GDPD3 GPR146 GRAMD2A GSTM5 H2AC21 HBP1 HIGD2A HIVEP1 HOXA4 IDH1 IRAK3 IVNS1ABP JMY KIF21A MET MFNG MTHFD2 NAPG PLA2G5 RARRES2 RASGEF1B RPGR SERTM1 SLC41A2 SNX2 SYNCRIP TBX4 TLR2 TNNC1 TP53BP2 TTN WFS1 ZNF791 ZNF841

Column: 12967_2025_6505_MOESM1_ESM.pdf-4-MRC1
Genes (36): AOX1 ARID5B BIRC3 CACNG4 CCDC146 CCDC18 CCL5 CCNE2 CFAP44 CFAP69 CFTR DRC9 EPHA4 FAM167A H2AC6 H4C5 HMGCS1 HOXA2 HOXA5 HSPA4L IL18RAP LBH LYRM9 MFAP4 MYOZ1 NRN1 PYROXD1 SCN4B SLC7A2 ST8SIA6 TLR4 TMEM178A VCAN XK ZBTB21 ZFX

Column: 12967_2025_6505_MOESM1_ESM.pdf-5-NA
Genes (26): ANKRD22 ANO1 ARG1 DCLK1 DLL4 DNAH6 FGF7 FKBP5 GGTLC1 GNLY H3C11 IQUB ITGA2 KIF23 KMO LRP2 LRRN4 LTBP2 MNS1 NKG7 PI15 PIGA SDR16C5 SLC10A5 SOSTDC1 ZNF724
